Source: Rummagene, which extracts columns of genes from supplementary tables. Genes are given as human symbols even where the study used another organism, and not in the table's order.

Genes (19): ATP6AP1, ATP6AP2, ATP6V0A1, ATP6V0B, ATP6V0C, ATP6V0D1, ATP6V0E1, ATP6V1A, ATP6V1B1, ATP6V1C1, ATP6V1D, ATP6V1E1, ATP6V1F, ATP6V1G1, ATP6V1H, RNASEK, VMA12, VMA21, VMA22
Column: ijms-22-06934.nxml--Human_Gene
Caption: half of the V-ATPase subunits are associated with human diseases; they are summarized in **Table 1**  Summary of V-ATPase subunit nomenclature, gene designation and associated human diseasesATP6V1AATP6V1B1ATP6V1C1Recessive renal tubular acidosis [106]ATP6V1DATP6V1E1ATP6V1FATP6V1G1ATP6V1HATP6V0A1ATP6V0CATP6V0BATP6V0D1ATP6V0E1RNASEKATP6AP1ATP6AP2TMEM199VMA21CCDC115

Paper: PMC8269383
